Gene lists read by software from the paper's tables and supplementary files (Rummagene). Names were converted to human gene symbols, whatever the organism studied; row order is not kept.

Genes (133): SNX27, SOX5, PALM2AKAP2, CHD3, OSBPL9, CRACD, BACH2, BNC2, FAM120C, SLC12A2, SLC5A12, PPAT, DPP10, NCAN, HS2ST1, YAF2, FBXL20, UNC5A, DDX19B, SLC12A8, AFF4, SIX3, KPNA6, ARHGAP42, MAPKBP1, SCML4, ADGRL2, WWC3, RGMA, EDEM1, KANSL1L, ULK1, PTEN, SMC1A, PBRM1, RC3H1, RNLS, GABRB3, BSN, DRC9, ZFX, MAP3K11, SREK1, AGO1, RGMB, CHD7, PHACTR2, LRTM2, SNAP91, TRIOBP, QRICH1, CUL3, CYCS, PIK3CD, PSD2, ACVR2B, TNRC6B, IGF1R, CYP26B1, NRF1, TEAD1, PLP1, ATP11A, SMAD7, TRPS1, GPRASP3, RGS7BP, ARHGEF12, ZC3H7B, MAML1, BPNT2, BCL11A, PTPN9, RAB11FIP3, FGF7, ITGB8, PCSK2, GALNT13, GPR180, SPTLC3, CDK19, SLC10A7, TCEA1, TDRKH, ATP1B2, PELI2, HIC2, TSPAN2, PFN1, CPEB4, WBP1, LDHAL6A, GATAD2B, RAG1, MEF2A, LRP3, USP37, GABBR2, TRIM3, CDIN1, SLCO3A1, PAX6, RBM3, TBX15, SHANK3, CAV2, PIGR, CTTNBP2NL, TIMP3, NFAT5, AFF3, PCGF3, CSMD3, MGAT3, SLC7A1, ITGAM, WNT4, YPEL5, UBE2B, MBD6, TMTC3, ARHGEF11, CORO6, SH3BGRL2, ARRDC3, AGFG2, LHFPL2, SEMA3F, SLC35D4, CBL, SMG7, SEC23IP, TM4SF20
Column: pone.0070202.s015.xlsx-Table_S9-Table_S9_Target_prediction_of_HPV16-miR-H1-1_and_HPV16-miR-H2-1_in_human_genome
Caption: target fingerprint of 137 and 176 genes, respectively, in the human genome (Figure S6, **Table S9**)  Target prediction of HPV16-miR-H1 and HPV16-miR-H2 in human genome. The official symbol and name of each target is shown, as well as the number of different conserved target sites. HPV16-miR-H1 has 137 conserved targets and HPV16-miR-H2 has 176 conserved targets.(XLSX)  Click here for additional data file

Genes (171): NRN1, HNRNPU, TFAP2B, PDLIM5, PKNOX1, PCDHA13, SNX27, ATRX, LRATD2, PAPOLB, PBRM1, EBF3, NCBP3, MYO3B, BCL2L14, RGS7BP, ERBB4, PCDHA11, CDC42BPA, MEF2D, SLC35E4, PCDHAC2, EEF2K, RBM3, UST, LRCH2, STK39, ZFAND3, PAPPA, ETF1, ZFHX4, USP24, PCDHA7, PCDHA3, SLC4A4, SRF, BPNT2, CDK12, HMGCS1, AGO1, ITGA5, DNAL4, LHFPL3, SATB1, AP2B1, MAP9, CMPK2, CAPN5, PCDHA4, ATOSA, KMT5A, ANKRD52, MED13L, FBN1, FIGNL2, PRKAG2, UBE2K, PCDH18, KPNA1, NUAK1, RHBDL1, GLCCI1, CSMD1, PCDHA10, CAMKK2, VASH1, HMGB1, AP1AR, FOXG1, HHIP, WDR43, TP53INP1, KDELR2, MEX3D, PCDHAC1, CTNNBIP1, TNRC6B, CDK19, RBM15, COL19A1, MBNL3, MTF2, CYP26B1, TET3, CDK5R1, SORBS1, XRCC4, HOXA1, MAPK6, JAK2, XPO1, ZNF148, PXDC1, LRFN1, CNOT6, PCDHA6, IREB2, MSANTD2, DDX19B, SLC2A3, FAT3, ADGRG2, CACNA2D2, DDAH1, SET, YWHAZ, CNTNAP2, QTMAN, SYNCRIP, PCDHA1, ARF6, GFPT2, RNF44, PAPOLA, TTLL7, TEAD1, HIPK2, PHACTR2, EPC2, SPG11, PCDHA8, SYNC, FGF7, EPN2, RSBN1, ACAP2, PAFAH1B1, PCDHA12, NLGN1, GRIA2, CEP76, IGF2BP2, BNC2, MBTD1, PCDHA5, NPTX1, ITPK1, PABIR2, TMEM170B, MAP3K12, FOXP1, ANKLE2, ACTC1, GNB4, VGLL3, RRBP1, CELF2, PLAGL2, SOX17, FOXD1, FOXN3, STK24, NRIP1, SP3, C9orf72, PLCB4, STX16, BACH2, SPTY2D1, GJB1, HPCAL4, HMGA2, MEMO1, BEND7, CHL1, NCOR2, FLRT2, INTS6, IGDCC4, PCDHA2, LGALSL
Column: pone.0070202.s015.xlsx-Table_S9-Unnamed_6

Paper: PMC3728184
